Paper: PMC12245844
Source: Rummagene, which extracts columns of genes from supplementary tables. Genes are given as human symbols even where the study used another organism, and not in the table's order.

Column: Table1.docx-0-Genes
Genes (6): CHEK2 RET BRCA2 TP53 BRCA1 NTHL1
